Paper: PMC9886283 (part 80 of 238)
Gene lists read by software from the paper's tables and supplementary files (Rummagene). Names were converted to human gene symbols, whatever the organism studied; row order is not kept.

Column: Table1.XLSX-target_module_dn_symbol-Unnamed_23
Caption: Click here for additional data file
Genes (2098): A2M AAAS AAR2 AATF ABCA1 ABCB6 ABCC5 ABCD1 ABCE1 ABCF1 ABCF3 ABHD11 ABHD8 ACACA ACAD10 ACADVL ACAP2 ACAT1 ACD ACE ACLY ACOT7 ACOT9 ACSL1 ACSL6 ACTN3 ACTN4 ACTR5 ACYP2 ADCY3 ADCY6 ADGRB1 ADGRE5 ADH1A ADH5 ADI1 ADIPOR1 ADM ADPRM AFF4 AFG3L2 AGAP1 AGGF1 AGPAT2 AGRN AHNAK AJAP1 AKAP13 AKAP7 AKR1B10 AKR7A2 AKT1 ALAD ALAS1 ALDH4A1 ALDH6A1 ALDH7A1 ALDH9A1 ALDOB ALG5 ALOXE3 ALPK1 AMD1 AMOT AMPD1 ANAPC10 ANAPC15 ANGEL1 ANGPT2 ANGPTL2 ANGPTL4 ANKRD28 ANP32B ANXA2 ANXA3 ANXA4 ANXA7 AP2A2 AP3B2 AP3D1 AP3S1 AP4E1 AP5Z1 APBB1 APOBEC2 APOBEC3G APOL2 APOL3 APPBP2 APPL1 AQP1 ARAP1 ARC ARF4 ARFGAP2 ARFIP2 ARHGAP1 ARHGAP32 ARHGEF40 ARHGEF6 ARHGEF7 ARIH2 ARL1 ARL2 ARL2BP ARL4D ARL6IP5 ARL8B ARMCX3 ARNT2 ARPC1B ARPP19 ARSD ARVCF ASF1B ASIC2 ASNSD1 ASS1 ATF1 ATF5 ATF6 ATIC ATMIN ATOX1 ATP1A1 ATP1B1 ATP2C1 ATP5F1C ATP5F1E ATP5IF1 ATP5MC3 ATP5ME ATP5MJ ATP6V0B ATP6V0E1 ATP6V1A ATP6V1C1 ATP6V1D AUH AURKA AURKAIP1 AVPR1A AXL B2M B3GALT2 B3GALT4 B3GAT3 B4GALNT1 B4GALT3 B4GALT5 B4GAT1 BACH2 BAD BAG3 BANF1 BCAP31 BCHE BCL7A BCL7B BCL9 BECN1 BID BIRC5 BLCAP BLM BLTP1 BLTP2 BLTP3B BLVRA BMS1 BNIP3 BNIP3L BORA BPNT2 BRD3OS BRD9 BRF2 BRWD1 BSDC1 BST1 BTBD2 BUB1 BUB1B BUB3 BUD23 BUD31 BZW1 BZW2 C11orf21 C11orf58 C19orf53 C1GALT1C1 C1QBP C1orf54 C2CD3 C2CD5 C2orf42 C2orf72 C3 C5orf15 C8orf33 C9orf78 CA2 CAB39 CACFD1 CACNA1C CACNA1D CACNA1I CACNA2D2 CACNB1 CACNB2 CACNG2 CALU CAMK1 CAMK1D CAMKV CAMSAP2 CAMTA2 CANT1 CAP1 CAPN15 CARD9 CARF CASC3 CASP1 CASP5 CASP6 CAST CASZ1 CBL CBX5 CCDC106 CCDC177 CCDC186 CCDC59 CCDC68 CCDC85B CCDC86 CCDC90B CCN1 CCN5 CCNA2 CCNB2 CCND1 CCNE2 CCNF CCR5 CCRL2 CCT2 CCT4 CCT5 CCT6A CCT7 CD160 CD164 CD248 CD300C CD320 CD3G CD40 CD44 CD48 CD68 CD79B CD9 CDC123 CDC20 CDC25A CDC25B CDC42BPA CDC42EP1 CDC6 CDCA3 CDCA4 CDCA8 CDHR1 CDIP1 CDK1 CDK14 CDK19 CDK2 CDK20 CDK2AP2 CDK4 CDKN1A CDKN1B CDKN3 CDON CDT1 CEBPB CENPA CENPF CENPN CEP135 CEP152 CEP162 CEP55 CERK CERS4 CES2 CETN2 CETN3 CGGBP1 CHAC1 CHAF1A CHEK2 CHERP CHL1 CHMP2A CHMP4A CHMP7 CHP2 CHPT1 CHST11 CHST3 CHST8 CHUK CIB2 CKAP2 CKAP4 CKAP5 CKB CKMT2 CKS2 CLCN3 CLCN7 CLDN1 CLEC10A CLEC16A CLEC1A CLEC7A CLIC4 CLIP4 CLOCK CLP1 CLPB CLSTN1 CLTB CLTC CLUL1 CMKLR1 CNDP2 CNIH1 CNNM1 CNTN2 CNTRL COA4 COASY COG2 COG4 COG7 COL21A1 COL4A5 COL5A2 COL5A3 COL9A2 COLGALT1 COLQ COMMD4 COPB2 COPE COPS6 COPS7A COPZ2 COTL1 COX11 COX17 COX6B1 COX6C COX7C COX8A COXFA4L2 CPD CPEB3 CPNE3 CPSF1 CPSF6 CRB1 CREB3L1 CREBL2 CRELD1 CRK CRMP1 CROCC CRTAP CRYZL1 CSE1L CSK CSNK1A1 CSNK1E CSNK1G1 CSNK2A2 CSRP1 CSTF1 CTBP1 CTCF CTDNEP1 CTLA4 CTNNAL1 CTNNBIP1 CTNND1 CTSD CTSL CTSO CTSV CUL4A CUL4B CUL7 CUL9 CWH43 CX3CL1 CXADR CXCR6 CYB5A CYB5B CYCS CYP27A1 CYP46A1 CYP4F11 CYP7A1 CYREN CYTH1 DAB2 DAG1 DAPP1 DBF4 DCAF8 DCK DCTD DCTPP1 DCXR DDAH1 DDB2 DDHD2 DDIT3 DDX11 DDX25 DDX39A DDX54 DECR1 DENND1B DERL1 DFFA DGCR2 DGKD DHRS12 DHRS7 DHRS7B DHX15 DHX29 DHX35 DHX8 DIAPH1 DIPK1A DKC1 DKK1 DLD DLG3 DLGAP1 DLGAP5 DLK2 DMPK DNAJA3 DNAJB6 DNAJC1 DNAJC10 DNAJC24 DNM1 DNM1L DNM3 DNMT3A DNPEP DNTTIP2 DOCK6 DPEP2 DPF2 DPH2 DPYD DPYSL2 DRAP1 DRC11 DSC3 DTL DTX4 DTYMK DUS1L DUS4L DUSP11 DUSP14 DVL3 DYNC1H1 DYNC1I2 DYNLL1 DYRK1B EBNA1BP2 EBP ECD ECH1 ECHS1 ECT2 EDEM1 EDF1 EDN3 EDNRA EEA1 EEF1A2 EFCAB11 EFCAB14 EFHC1 EFNA3 EFR3A EGFR EHD1 EIF1 EIF2AK3 EIF2B3 EIF2D EIF3B EIF3F EIF3H EIF3K EIF4A1 EIF4EBP1 EIF4G2 EIF5 ELAC2 ELAVL4 ELF2 ELF5 ELK1 ELK3 ELN ELOVL5 ELP5 EML3 EMP1 EMP2 ENDOU ENO1 ENOSF1 ENPP4 ENTPD1 ENTPD3 ENY2 EPB41L2 EPB41L5 EPHB1 EPRS1 EPS8L1 ERAL1 ERBB3 ERCC3 ERCC6L ERG28 ERN1 ERP29 ESD ESM1 ESPL1 ETFB ETNK1 ETS1 ETV3 EXOC1 EXOC3 EXOSC2 EXOSC4 EXOSC8 EXOSC9 EXT1 EXTL1 EXTL3 FAH FAIM FAM114A1 FAM124B FAM216A FAM50A FANCI FAXDC2 FBN1 FBXL4 FBXO21 FBXO38 FBXO46 FBXO7 FCGR2A FCGR3B FDPS FEN1 FEZF2 FFAR3 FGD6 FGF12 FGF5 FGFBP1 FGFR2 FGL2 FHOD3 FICD FILIP1L FJX1 FKBP14 FKBP9 FLOT2 FLRT1 FLT1 FLVCR2 FMO1 FMO5 FN1 FOLR3 FOSL1 FOXA2 FOXE1 FOXJ2 FOXJ3 FOXK2 FOXL2 FOXM1 FOXN1 FOXN3 FOXO3 FRMPD4 FTL FUCA1 FUT1 FXR2 FXYD6 FZD10 G3BP1 G3BP2 G6PD GABBR2 GABPB1 GABRA1 GABRA2 GAD2 GADD45A GAGE1 GAL3ST4 GALE GALK2 GALNS GALNT12 GATD3 GCC2 GCDH GCK GCKR GDF15 GET1 GFPT1 GFPT2 GFRA2 GGCT GINS1 GINS2 GJA1 GJA5 GLOD4 GLRX GLRX3 GLT8D1 GLT8D2 GMFB GMNN GMPPA GNAI2 GNAQ GNAS GNB1 GNB5 GNPDA1 GOLGA3 GOLPH3 GOLPH3L GOLT1B GOT1 GPBP1L1 GPHN GPI GPKOW GPLD1 GPN2 GPR135 GPR137 GPR157 GPR161 GPR22 GPR3 GPX1 GPX3 GRAMD1B GRAMD4 GRB7 GRIA1 GRIN1 GRIN2C GRINA GRN GRPEL1 GRSF1 GSDMB GSE1 GSK3A GSTM3 GSTM4 GSTZ1 GTF2A2 GTF2E2 GTF2H5 GTF3A GTPBP1 GTPBP8 GTSE1 H1-2 H2AZ1 H2BC5 H3-3B HAAO HADH HAGH HAPLN1 HAPLN2 HARS2 HAT1 HAUS4 HBP1 HCCS HCK HDAC1 HDAC2 HDAC9 HEATR6 HECA HEMK1 HERPUD1 HGH1 HIF1A HIF3A HIGD1A HJURP HK1 HLA-C HLA-DQA1 HLA-DRB1 HLTF HMG20B HMGA1 HMGCR HMGCS1 HMGN1 HMGN2 HMOX2 HNRNPUL1 HOOK2 HOXB2 HOXC11 HPS1 HRAS HRH3 HS1BP3 HSD17B10 HSD17B11 HSD17B14 HSD17B8 HSP90AA1 HSP90AB1 HSPA12A HSPA14 HSPA8 HSPB1 HSPD1 HSPG2 HTATSF1 HTR1E HUS1 HYAL1 HYAL4 HYOU1 IARS2 IBTK ICMT IDH2 IER3 IFI16 IFITM2 IFRD2 IFT140 IFT22 IFT38 IFT52 IFT81 IGF1R IGSF6 IL10 IL10RB IL17RA IL17RB IL1B IL22RA1 IL23A IL33 IL4R IL6ST ILK ILKAP ILRUN IMP4 IMPDH2 INPP1 INTS7 IP6K2 IPO13 IPO5 IQCK IRAK1 IRF1 IRF6 IRX4 ISOC2 IST1 ISYNA1 ITFG1 ITGA5 ITGA7 ITGAE ITGB1BP1 ITGB3BP ITGB5 ITGBL1 ITIH3 ITIH5 ITPR3 JADE2 JARID2 JMJD6 JPT1 JTB JUN KANSL1L KANSL2 KARS1 KAZN KCNC4 KCNH6 KCNIP2 KCNK3 KCNMB3 KCNN3 KCNQ2 KCNV1 KCTD14 KCTD15 KCTD5 KDELR2 KDM3A KDM6A KDR KEAP1 KHDC4 KHDRBS1 KIF13B KIF15 KIF18B KIF20A KIF2C KIF4A KIRREL1 KLHDC10 KLHL12 KLHL3 KLRD1 KLRF1 KNL1 KPNA3 KPNA5 KPNB1 KRIT1 KRT10 KRT31 KRT32 KRT37 KRT7 KRT75 L3MBTL1 LAGE3 LAMB4 LAMC1 LAMTOR3 LANCL1 LAPTM4A LARP4 LARP6 LATS1 LBR LDAH LDHB LDLRAP1 LEP LGALS2 LGALSL LGI1 LGMN LHX2 LIG1 LILRB3 LIMS1 LIPA LMAN2 LMAN2L LMNB1 LMNB2 LOX LPAR2 LPGAT1 LRBA LRIG2 LRP10 LRP2BP LRRC14 LRRC15 LRRC20 LRRC23 LRRC41 LRRC49 LRRC59 LRRK1 LSM3 LSM4 LSM5 LSM6 LSM7 LST1 LTBP3 LUM LUZP1 LYL1 LYPLA1 LYRM1 LYVE1 LZTS1 MACF1 MACROD1 MAEA MAGEF1 MAGT1 MAK16 MAN2B1 MAP1LC3B MAP2K2 MAP2K3 MAP2K7 MAP3K11 MAP3K2 MAP3K4 MAP3K7CL MAP3K9 MAP4K4 MAPK1IP1L MAPK7 MAPK9 MAPRE1 MAPRE3 MARCKSL1 MARK2 MAT2A MATN1 MATR3 MBD2 MBNL1 MBOAT7 MBTD1 MBTPS2 MC4R MCFD2 MCM10 MCM3 MCM4 MCM5 MCM7 MDC1 MDH1 MDN1 ME1 MEAK7 MED21 MED24 MED8 MED9 MELK MEST METTL5 MFAP1 MFGE8 MGAT2 MGAT3 MGLL MGST2 MICAL2 MICALL1 MICALL2 MID1 MID2 MIEF1 MIF MKNK1 MKRN2 MLEC MLF1 MLST8 MMACHC MMD MMP12 MMP28 MMRN1 MMS19 MOSPD3 MPDU1 MPG MPRIP MPV17 MR1 MRM1 MRNIP MRPL12 MRPL15 MRPL16 MRPL17 MRPL19 MRPL20 MRPL24 MRPL3 MRPL39 MRPL46 MRPL58 MRPS12 MRPS16 MRPS2 MRPS31 MRPS33 MRPS35 MRPS7 MRS2 MSH6 MSMO1 MSRB1 MSRB2 MT2A MTA1 MTCH2 MTERF3 MTFR1 MTHFD2 MTHFSD MTM1 MTMR3 MTMR4 MTMR6 MTNAP1 MTPAP MXRA7 MYBPC3 MYCBP MYH11 MYH7B MYH9 MYL12B MYL5 MYL6 MYNN MYO16 MYO1D MYO1E MYO1F MYO9A MYO9B MYOF MYOM1 MYOZ1 N4BP2L1 NAA35 NAALADL1 NABP1 NACA NACAD NALF1 NALF2 NAP1L1 NAPA NARS2 NAV3 NBN NCAPG2 NCAPH NCF2 NCK2 NCOA6 NCSTN NDC1 NDC80 NDN NDNF NDRG1 NDRG3 NDUFA3 NDUFA5 NDUFA9 NDUFAB1 NDUFAF4 NDUFB1 NDUFB3 NDUFB7 NDUFC1 NEB NECAP1 NEK1 NEK2 NELL2 NENF NET1 NF2 NFATC2IP NFE2 NFE2L3 NFKBIA NHEJ1 NHP2 NINJ1 NINJ2 NIPAL3 NIPSNAP1 NIT1 NLGN3 NLK NLRP2 NMB NME4 NMNAT2 NMT1 NMT2 NOAZFP NOC3L NOLC1 NOP14 NOP56 NOSIP NOTCH2 NPDC1 NPM1 NPM3 NPRL3 NPTX2 NQO1 NR0B2 NR1D2 NR2F6 NRAS NRDC NRG2 NRIP1 NRP2 NRXN3 NSD3 NTAQ1 NTHL1 NUAK1 NUDCD3 NUDT1 NUP153 NUP160 NUP37 NUP42 NUP62 NUP85 NUP88 NUP93 NUPR1 NUSAP1 NVL NXPH3 NXT1 OCEL1 OCRL OLIG2 OMG OPA1 OR10H3 ORC3 ORM1 OSBPL10 OSBPL2 OVOL2 OXA1L OXSR1 P4HA1 P4HA2 PAF1 PAFAH1B3 PAFAH2 PAICS PAK3 PAK4 PAN2 PAPSS2 PARN PARP1 PARP2 PARP3 PARP8 PATJ PBK PBXIP1 PCBD1 PCBP1 PCCB PCDH12 PCDHA9 PCDHGC3 PCIF1 PCK2 PCLAF PCM1 PCMT1 PCNA PCSK2 PCSK5 PCSK6 PCYT1A PDCD1LG2 PDE10A PDE1B PDE3B PDE5A PDE6D PDGFA PDHA1 PDHB PDHX PDLIM3 PDLIM7 PDPK1 PDSS1 PDXDC1 PDZD8 PEA15 PEG10 PEMT PER1 PES1 PEX26 PFDN2 PFKL PFKP PFN1 PGAM1 PGAP3 PGAP4 PGBD5 PGGHG PGM5 PGPEP1 PGRMC1 PHB1 PHB2 PHF20L1 PHGDH PHKA1 PHKB PI4K2A PIAS4 PID1 PIGN PILRA PILRB PIN4 PIP4K2B PITPNA PITRM1 PJA2 PKIG PKMYT1 PKNOX2 PLA2G15 PLA2G4A PLCH2 PLCL1 PLEKHA1 PLEKHA5 PLEKHA6 PLEKHG3 PLEKHG6 PLEKHH3 PLGRKT PLK1 PLK3 PLOD3 PLP2 PLPBP PLS1 PLXNA1 PLXNB1 PLXNB2 PLXNB3 PLXNC1 PMM2 PNKP PNP PNPO PNRC1 POGK POLA1 POLA2 POLD2 POLD4 POLDIP3 POLE2 POLE3 POLI POLL POLR1C POLR2H POLR2I POLR2K POLR2L POLR3C POLR3F POLR3K PON3 POP4 POPDC3 PPA1 PPA2 PPAT PPCDC PPFIA4 PPIA PPIB PPIE PPIF PPIH PPM1E PPP1CA PPP1CC PPP1R16B PPP1R8 PPP2CA PPP2R3C PPP2R5A PPP2R5E PPWD1 PRAMEF10 PRC1 PRCP PRDM1 PRDM4 PRDM5 PRDX4 PRDX6 PRELID3A PRIM2 PRKAG1 PRKAR2B PRKG1 PRKX PRMT3 PRMT5 PROCR PROS1 PRPF18 PRPF4 PRR3 PRR36 PRRX2 PRSS23 PRUNE2 PSIP1 PSMA7 PSMB1 PSMB5 PSMB6 PSMB8 PSMB9 PSMD13 PSMD14 PSMD3 PSMD4 PSMD8 PSME1 PSMG1 PSMG2 PSRC1 PTGES2 PTGS1 PTK7 PTPA PTPN1 PTPN12 PTPN2 PTPN4 PTPN6 PTPRF PTPRG PTPRH PTPRK PTPRR PTTG1 PTX3 PUF60 PURA PWP1 PXDN PXN PYCR1 PYROXD1 RAB14 RAB1A RAB1B RAB23 RAB36 RAB3A RAB3B RABAC1 RABEP1 RAC3 RAD17 RAD23A RAD54B RAE1 RAF1 RAI14 RALGAPA1 RAN RANBP1 RAP1B RAP1GAP RAP2C RAPGEF5 RASA2 RASAL2 RASGRP1 RASL10A RBCK1 RBM14 RBM15B RBM25 RBM3 RBM34 RBM47 RBMX RCAN2 RCBTB2 RCN3 RECQL4 REEP5 RENBP REPS2 RERGL REXO2 RFC1 RFC2 RFTN1 RGCC RGP1 RGS12 RGS3 RHBDL1 RHCE RHEB RHOA RIBC2 RIC3 RIMS1 RIPK1 RMC1 RMI1 RNASE1 RNASEH2A RNF115 RNF144A RNF167 RNF170 RNF24 RNF38 RNH1 RNMT RNPS1 ROGDI ROM1 ROR2 RPA1 RPA3 RPA4 RPE RPH3AL RPIA RPL12 RPL13A RPL15 RPL23A RPL26L1 RPL27A RPL3 RPL34 RPL36 RPL36AL RPL41 RPL7A RPLP0 RPLP1 RPLP2 RPRM RPS15A RPS23 RPS27 RPS27A RPS4X RPS4Y1 RPS6 RPS6KA1 RPS6KA5 RPS6KA6 RPS9 RPSA RRP1B RRP7A RRP8 RRP9 RRS1 RSF1 RTL8A RTN2 RUFY1 RUSC2 RXYLT1 RYK RYR2 RYR3 S100A13 S100A6 S100A8 SAC3D1 SACM1L SAE1 SAR1A SARDH SBNO1 SCAF8 SCAPER SCARB1 SCARB2 SCCPDH SCD SCGB1D2 SCLY SCML2 SCN8A SCP2 SCPEP1 SCRN3 SDC1 SDHB SEC11A SEC13 SEC23A SEC24D SEC31B SEC61G SECISBP2L SEH1L SELENOW SEMA4D SENP3 SENP7 SEPHS2 SERBP1 SERINC1 SERPINA7 SERPINB13 SERPINB4 SERPINB9 SERPING1 SERTAD3 SETD1B SF3A3 SF3B2 SF3B3 SF3B5 SFRP5 SFXN1 SFXN3 SH2D3A SHANK2 SHB SHCBP1 SHISAL1 SHLD2 SHOC2 SHQ1 SINHCAF SIRPA SIRT2 SIRT4 SIT1 SKIC2 SKIC8 SLAMF7 SLC11A2 SLC12A7 SLC15A1 SLC15A3 SLC17A5 SLC19A2 SLC1A5 SLC20A1 SLC22A17 SLC22A5 SLC24A1 SLC24A2 SLC25A11 SLC25A13 SLC25A15 SLC25A17 SLC25A32 SLC25A5 SLC27A3 SLC2A11 SLC2A5 SLC30A9 SLC35A1 SLC35B1 SLC35E2B SLC37A1 SLC38A1 SLC38A12 SLC38A2 SLC39A4 SLC39A6 SLC49A3 SLC4A1AP SLC4A2 SLC50A1 SLC6A8 SLC75A1 SLC7A1 SLC7A8 SLC8A1 SLC8A2 SLC9A5 SLC9A7 SLIRP SLK SLPI SMARCA4 SMARCC1 SMARCD2 SMARCD3 SMARCE1 SMC1A SMC2 SMC3 SMC4 SMG9 SMNDC1 SMUG1 SNAPC2 SNCG SNRK SNRNP40 SNRPA SNRPE SNRPF SNRPG SNTA1 SNU13 SNX13 SNX27 SOAT1 SOS2 SOX10 SOX2 SOX3 SOX4 SOX5 SP1 SP140L SPAG5 SPARC SPATS2L SPCS1 SPCS3 SPDL1 SPHK2 SPN SPON2 SPOP SPR SPRY1 SPSB3 SPTBN5 SPTLC2 SQLE SQSTM1 SREBF1 SREK1 SRF SRGAP3 SRM SRPRB SRPX SRSF3 SRSF5 SRSF7 SS18L2 SSNA1 SST ST7 STAG1 STAMBP STARD5 STARD8 STAT1 STAU1 STEAP1B STEEP1 STK25 STK26 STK38 STK39 STMN1 STOML2 STRN4 STUB1 STX4 STXBP5L SUGCT SULT4A1 SUPV3L1 SURF1 SUSD4 SUV39H1 SUV39H2 SUZ12 SYNC SYNCRIP SYNGR2 SYNPO SYNRG SYPL1 SYT5 SZRD1 TACC3 TAF2 TAF4 TAF5 TAGLN3 TAP1 TAP2 TARS1 TASL TATDN2 TAX1BP3 TBC1D12 TBC1D13 TBC1D16 TBC1D17 TBC1D22A TBC1D31 TBCCD1 TBCD TBL3 TBP TBPL1 TBR1 TBX1 TBX5 TCEA1 TCEA2 TCEAL2 TCEAL9 TCERG1 TCF3 TCF7L1 TCFL5 TCL1A TCN2 TCTA TDP1 TDP2 TEFM TEK TENM3 TENT4A TEP1 TERF2IP TES TESK1 TEX261 TFAP2A TFDP1 TFIP11 TFPI2 TGFB2 TGFBI THAP11 THBS1 THBS2 THEM6 THNSL2 THOC7 THTPA THY1 TIA1 TICAM1 TIMELESS TIMM17A TIMM22 TIMM8A TIMM9 TIMP1 TIPIN TIPRL TJP3 TLCD3A TLE1 TLK1 TLK2 TLN1 TLR1 TLR8 TM9SF2 TM9SF3 TMC6 TMCC2 TMCO1 TMED1 TMED10 TMED3 TMEM109 TMEM11 TMEM126B TMEM147 TMEM160 TMEM268 TMEM33 TMEM40 TMEM50A TMEM59 TMEM8B TMEM9B TMLHE TMUB2 TMX2 TNFAIP1 TNFRSF21 TNFRSF9 TNFSF15 TNMD TNNC1 TNNT3 TNS3 TNS4 TOMM20 TOMM34 TOMM40 TOMM70 TOP2A TOP2B TOP3B TOR3A TP53 TP53BP2 TP73 TPI1 TPM1 TPMT TPPP TPR TPX2 TRAF3 TRAK2 TRAM2 TRAP1 TRAPPC14 TRAPPC3 TREM2 TRIAP1 TRIB3 TRIM14 TRIM28 TRIM32 TRIM36 TRIM45 TRIM66 TRIP11 TRIP13 TRIT1 TRMT1L TRMT61A TRO TROAP TRPC6 TSC2 TSC22D2 TSEN34 TSGA10 TSKU TSPAN14 TSPAN4 TSPYL2 TTC31 TTK TTLL4 TTYH1 TUBA1A TUBA1B TUBA4A TUBA8 TUBB TUBB6 TUFM TUSC3 TWF2 TXLNA TXNDC9 TXNL4A TXNRD1 TYK2 TYMS TYW1 UAP1 UAP1L1 UBE2A UBE2C UBE2D2 UBE2E1 UBE2L6 UBE2M UBE2S UBE2V2 UBE2W UBE3C UBE4A UBN1 UBP1 UBR7 UBTD1 UCN UCP2 UFM1 UGDH UMPS UNC119B UNC13A UNG UPB1 UQCC1 UQCR10 UQCRFS1 UQCRH UQCRQ URB1 UROD USB1 USE1 USO1 USP10 USP14 USP20 USP22 USP36 USP5 USP7 UTP18 UTP25 UVRAG VAC14 VAMP1 VAMP5 VAPA VAPB VAT1 VCL VCPIP1 VDAC1 VDAC2 VDAC3 VEGFD VGF VGLL4 VIPAS39 VKORC1 VNN2 VPS11 VPS16 VPS26A VPS28 VPS37B VPS72 VPS8 VRK1 VRK2 VSIG4 VWA1 WAC WASF1 WASHC4 WDR1 WDR12 WDR13 WDR18 WDR3 WDR43 WDR70 WDR74 WDR76 WDR77 WHRN WIPF2 WNT6 WRAP73 WRN XDH XPO1 XPO6 XPO7 XRCC5 YARS1 YARS2 YBX3 YIF1A YIPF3 YJU2 YTHDC1 YTHDF1 YTHDF2 ZBED1 ZBED5 ZBP1 ZBTB22 ZBTB44 ZC2HC1C ZC3H11A ZC3H13 ZCCHC10 ZDHHC11 ZDHHC6 ZER1 ZFAND3 ZFP36 ZFP36L2 ZFP64 ZFPL1 ZHX3 ZKSCAN3 ZKSCAN4 ZKSCAN5 ZKSCAN8 ZMPSTE24 ZMYM3 ZMYND10 ZNF124 ZNF132 ZNF133 ZNF136 ZNF140 ZNF146 ZNF148 ZNF165 ZNF174 ZNF195 ZNF215 ZNF225 ZNF235 ZNF239 ZNF253 ZNF254 ZNF266 ZNF276 ZNF280D ZNF282 ZNF3 ZNF304 ZNF395 ZNF408 ZNF440 ZNF442 ZNF550 ZNF593 ZNF668 ZNF710 ZNF750 ZNF75D ZNF76 ZNF79 ZNF821 ZWINT

Column: Table1.XLSX-target_module_dn_symbol-Unnamed_24
Caption: Click here for additional data file
Genes (2181): A2M AACS AARS1 ABCB6 ABCC3 ABCC6 ABCC9 ABCD2 ABCF1 ABCG2 ABCG4 ABHD10 ABHD11 ABI3BP ABRAXAS2 ACACA ACADVL ACAT1 ACBD3 ACKR3 ACLY ACO2 ACOT9 ACTB ACTN1 ACTN4 ACTR3 ACVRL1 ACYP1 ADAMTSL2 ADAMTSL3 ADCY7 ADD1 ADGRB1 ADGRB2 ADH5 ADM ADNP ADO ADPRM ADRM1 AGAP1 AGGF1 AHCY AIRIM AJAP1 AK1 AKAP12 AKAP17A AKAP5 AKR1A1 AKR1B1 AKR7A2 AKR7A3 AKT1 ALAS1 ALDH3A2 ALDOC ALOX5 ALPK1 AMDHD2 ANAPC13 ANAPC5 ANKH ANKRD26 ANKRD36 ANO2 ANP32B ANP32E ANXA2 ANXA4 ANXA6 ANXA7 AP3B1 APBB1 APOL2 APP APPBP2 APTX AREL1 ARFGEF1 ARFGEF2 ARFIP2 ARHGAP10 ARHGAP19 ARHGEF15 ARHGEF4 ARK2N ARL1 ARL2BP ARL4C ARL6IP5 ARNT2 ARPC1A ARPC4 ARPP19 ARSB ART3 ASB9 ASF1B ASL ASPN ASS1 ASXL1 ATF1 ATF5 ATG3 ATIC ATM ATMIN ATOX1 ATP11B ATP1A2 ATP1B1 ATP5F1E ATP5IF1 ATP5MC1 ATP5MC3 ATP6V0A2 ATP6V0B ATP6V0D1 ATP6V0E1 ATP6V0E2 ATP6V1C1 ATP6V1D ATP8A2 ATP8B2 ATP8B4 ATRAID ATRNL1 ATXN2L AUNIP AURKA AZI2 B3GALT2 B4GALT3 B4GALT7 B4GAT1 BAG5 BANF1 BARD1 BBIP1 BBOX1 BBS9 BCKDHB BCKDK BCL7B BCL9 BCLAF1 BDH1 BEAN1 BECN1 BEND5 BHLHE40 BID BIN1 BIN3 BIRC5 BLMH BLTP2 BLVRA BMP5 BNIP3L BOP1 BPHL BRD8 BRINP2 BRIP1 BRPF1 BSN BST2 BTBD8 BTF3 BUB1 BUB1B BUB3 BUD23 BUD31 BZW1 BZW2 C12orf43 C14orf132 C1GALT1 C1RL C21orf91 C2CD2 C2CD5 C3 C6 CA11 CA4 CA6 CAB39 CACFD1 CACNA1C CACNA2D2 CACNB3 CACTIN CAD CALCOCO1 CALHM2 CALR CALU CALY CAMK1D CAMK2A CAMK2N1 CAMSAP2 CAND1 CANT1 CAPN5 CAPNS1 CAPZA1 CAPZA2 CAPZB CARHSP1 CARTPT CASC3 CASD1 CASK CASP1 CASP5 CASP6 CASP7 CASP9 CAST CAT CAV1 CAVIN1 CBFB CBR1 CBX3 CBX4 CCDC121 CCDC134 CCDC177 CCDC186 CCDC28A CCDC57 CCDC59 CCDC85B CCHCR1 CCKBR CCN5 CCNA2 CCNB1 CCNB2 CCND3 CCNE1 CCNE2 CCNG2 CCP110 CCPG1 CCR5 CCRL2 CCT2 CCT4 CCT5 CCT7 CD14 CD151 CD163 CD1E CD320 CD3G CD52 CD68 CD81 CD9 CD93 CDC20 CDC25A CDC25B CDC42 CDCA3 CDCA8 CDH18 CDH2 CDK1 CDK17 CDK19 CDK2AP1 CDK4 CDK5RAP2 CDK7 CDK9 CDKL1 CDKL3 CDKN1B CDKN3 CDYL CEBPB CELF1 CELSR3 CEMIP2 CENPE CENPF CENPI CENPM CENPN CEP162 CEP55 CFAP45 CFAP74 CFD CFP CGREF1 CHAC1 CHAF1A CHCHD3 CHD1 CHERP CHMP4A CHMP6 CHMP7 CHP2 CHPT1 CHRD CHRNA10 CHRNB1 CHST8 CHSY1 CIAPIN1 CILP CIRBP CISD1 CIT CITED2 CKAP4 CKAP5 CKS1B CLASP1 CLCA4 CLCF1 CLCN5 CLEC1A CLIC4 CLIP3 CLMN CLSTN1 CMAS CMC2 CMKLR1 CNBP CNDP2 CNGA1 CNIH1 CNN1 CNN2 CNNM4 CNOT4 CNOT8 CNP CNTN2 COA1 COA3 COASY COCH COG2 COG4 COL13A1 COL16A1 COL4A5 COL9A1 COMMD4 COPB2 COPS3 COPS7A COPS8 COPZ1 CORO1A CORO1B COX10 COX17 COX5A COX6A1 COX6C COX7C COX8A CPE CPLX2 CPNE3 CPQ CPSF6 CRABP2 CREB3L2 CREG1 CRELD2 CRH CRIM1 CRISP3 CRISPLD2 CRK CRTAP CRYZL1 CSDC2 CSK CSRNP2 CSRNP3 CSRP1 CST7 CSTB CTBP1 CTC1 CTLA4 CTNNB1 CTNND1 CTSD CTSL CUEDC2 CUL2 CUL4B CUL7 CWH43 CX3CR1 CXCL10 CXCL6 CXCL8 CYB5R3 CYP2D6 CYP3A4 CYP4F11 CYREN CYTH1 CZIB DAG1 DALRD3 DAP DARS1 DARS2 DAZAP1 DBF4 DBT DCAF16 DCAF4 DCHS1 DCK DCTD DCTN1 DCTN6 DCUN1D1 DCXR DDAH1 DDB2 DDIT4 DDO DDX18 DDX39A DDX3Y DDX41 DDX46 DDX47 DDX50 DECR1 DECR2 DEDD DEGS1 DENND1B DENND4A DENND6B DEPDC5 DEPTOR DERA DESI2 DFFA DGCR2 DGCR8 DGKG DGLUCY DHCR7 DHRS1 DHRS12 DHRS3 DHRS7 DHRS7B DHTKD1 DHX15 DHX40 DHX8 DHX9 DIMT1 DIPK1A DIPK2B DKK1 DKK3 DLD DLEC1 DLG2 DLG3 DLGAP5 DMXL2 DNAH17 DNAJA3 DNAJB4 DNAJB5 DNAJC17 DNAJC22 DNM2 DNMT1 DNMT3A DOCK9 DOHH DOLK DONSON DOP1B DPEP2 DPH2 DPP8 DPYSL2 DPYSL4 DRAM1 DRAP1 DRC9 DSCC1 DSN1 DSP DUOX1 DUS2 DUSP11 DUSP3 DYNC1I2 DYRK4 EBP ECE1 ECH1 ECHS1 ECI1 ECM2 ECT2 EDN1 EDRF1 EEF1AKMT3 EEIG1 EFCAB14 EFCC1 EFR3A EFR3B EFS EGR2 EHBP1L1 EIF2B2 EIF3B EIF3L EIF4A3 EIF4B EIF4EBP1 EIF4G2 EIF5 EIF5A EIF5A2 EIF6 ELAC2 ELAPOR1 ELAVL1 ELF2 ELF4 ELK1 ELMO2 EMC6 EMC8 EMILIN1 EML4 ENDOG ENDOU ENO1 ENO2 ENOPH1 ENY2 EP300 EPB41L2 EPHA1 EPHA2 EPHB6 EPN3 EPPK1 EPRS1 EPS15L1 EPS8 ERAL1 ERBB2 ERBB4 ERC1 ERCC3 ERCC5 ERCC6L ERG28 ERI3 ERLIN1 ERO1A ESPL1 ETFB ETV6 ETV7 EVL EXO1 EXOC5 EXOSC4 EXOSC8 EXOSC9 EXPH5 EXT1 EZH1 EZH2 F8 FABP5 FADD FADS1 FAM111A FAM120A FAM149B1 FAM174C FAM20B FAM216A FAM50A FAM53C FANCC FANCI FASTKD2 FBXO21 FBXO28 FBXO38 FBXO42 FBXO7 FBXW2 FCGR2C FCMR FDFT1 FDXR FEN1 FEZF2 FFAR3 FGF1 FGF12 FGF7 FHL1 FHL2 FHL3 FHOD1 FIBP FILIP1L FIS1 FKBP14 FKBP1A FKBP3 FLAD1 FLCN FLII FLOT2 FN1 FOSL1 FOXC2 FOXM1 FOXN2 FOXO1 FPGT FPR2 FPR3 FSTL1 FTL FUT1 FXR2 FXYD3 FXYD6 FXYD7 FZD7 FZD9 G3BP1 G6PD GAB1 GABRA2 GABRA4 GABRB1 GABRD GABRP GADD45A GALE GALK1 GALNT2 GAR1 GAREM1 GAS1 GAS6 GAS7 GATD3 GCC1 GCLM GCN1 GDAP1 GDAP2 GDE1 GDF15 GDI2 GDPD3 GFOD2 GFPT1 GFPT2 GFUS GGA1 GGA3 GGNBP2 GGT5 GHITM GINS1 GINS3 GJA1 GLB1 GLCE GLE1 GLI3 GLO1 GLOD4 GLRX GLRX3 GLT8D2 GLYR1 GMNN GNAL GNAS GNB5 GNG10 GNPAT GNPTAB GOLGA4 GOLGA7 GOLM1 GP5 GPAA1 GPALPP1 GPATCH2L GPI GPR161 GPR3 GPR4 GPR85 GPRASP1 GPRIN2 GRAMD1C GRB7 GREM1 GRHL2 GRHPR GRIK5 GRK3 GRK4 GRK6 GRN GRPEL1 GRWD1 GSK3B GSPT1 GTF2A2 GTF3C3 GTPBP2 GTPBP8 GUF1 GZMH H2AZ1 H2BC21 H2BC5 HADHA HAGH HARS1 HAT1 HAUS4 HCLS1 HDAC2 HDDC2 HEATR3 HEBP2 HEG1 HELLS HEPH HERC3 HERC4 HEXA HGSNAT HIGD1B HIGD2A HINFP HIRIP3 HIVEP2 HJURP HK3 HLA-B HLA-DQA1 HLA-DQB2 HLA-F HLF HLTF HMG20B HMGB2 HMGCS1 HMGN3 HMGXB4 HMOX1 HNRNPA1 HNRNPA2B1 HNRNPD HNRNPM HNRNPR HNRNPUL1 HOXA1 HOXA3 HOXB6 HPF1 HPRT1 HRK HSD17B10 HSD17B11 HSD17B12 HSF2 HSP90AA1 HSPA14 HSPA6 HSPA8 HSPB1 HSPB6 HSPD1 HSPE1 HSPH1 HTATSF1 HTR2A HTT HYAL1 HYI IARS2 IBTK ICAM3 ICAM5 ICMT IDUA IER2 IER3 IFI16 IFNAR1 IFNAR2 IFRD2 IFT140 IFT20 IFT38 IGF2BP2 IGF2R IGFBP7 IK IKBKB IKZF2 IL10 IL17RC IL4R IL7R ILK IMP3 IMPA1 IMPACT IMPDH1 IMPDH2 INA ING1 ING3 ING4 INPP1 INSIG1 INTS11 INTS5 INVS IP6K1 IPPK IQCB1 IQGAP1 IQGAP2 IQSEC2 IQSEC3 IRF4 IRF6 IRF9 IRS2 ISOC1 ITFG1 ITGAE ITGAM ITGB1 ITGB1BP1 ITGB5 ITM2C ITPA ITPKC ITPR3 ITSN2 IZUMO4 JADE1 JAG1 JAK1 JAK2 JMJD4 JMJD6 JOSD1 JUN JUP KALRN KANK1 KAT6A KBTBD4 KCNA5 KCNAB3 KCNB1 KCNC4 KCND2 KCNH6 KCNJ3 KCNMB1 KCNN1 KCNQ2 KCTD5 KDELR2 KDELR3 KDM1A KDM3A KDM5B KEAP1 KERA KHDC4 KHDRBS1 KHDRBS2 KHNYN KHSRP KIAA0319 KIAA0930 KIDINS220 KIF11 KIF18B KIF1A KIF20A KIF21B KIF2C KIF3B KIFAP3 KIFBP KL KLF8 KLHDC2 KLHL2 KLHL24 KLHL29 KLRD1 KLRF1 KNOP1 KPNA2 KPNB1 KRIT1 KRT10 KRT18 KRT7 KRT8 L1CAM L3MBTL1 LAIR1 LAMA2 LAMC1 LAMTOR3 LANCL1 LARP4 LARS1 LBP LBR LDHB LDLR LDOC1 LFNG LGALS1 LGALS3BP LGMN LIG1 LILRA2 LIMK1 LIN37 LINS1 LIPA LMBRD1 LMF1 LMNB1 LMNB2 LMO3 LNPEP LPAR6 LPGAT1 LPP LRCH4 LRIG1 LRP10 LRP12 LRPAP1 LRRC15 LRRC47 LRRC49 LRRC59 LRRK1 LSM2 LSM4 LSM5 LSM6 LSM7 LSM8 LSR LTBP3 LY6G5C LYL1 LYPD3 LYPLA1 LZTR1 MACF1 MAD2L1 MADD MAGED1 MAK16 MALT1 MAN1C1 MAN2C1 MAP1S MAP2 MAP2K2 MAP2K4 MAP3K11 MAP3K2 MAP3K5 MAP3K9 MAP4K5 MAPK11 MAPK1IP1L MAPK6 MAPK8 MAPK8IP2 MAPK8IP3 MAPK9 MAPKAP1 MAPKAPK2 MAPKBP1 MARK1 MAT2A MAU2 MBOAT7 MBTD1 MBTPS2 MC4R MCM3 MCM5 MCM6 MCM7 MCOLN3 MCRS1 MCUR1 ME1 MEAK7 MECR MED1 MED4 MEF2D MEIS2 MELK MEOX2 MEST METAP1 METTL17 METTL25B METTL5 METTL9 MFGE8 MFSD6 MGA MGST2 MIA3 MICU2 MID2 MIF MIPEP MKI67 MKKS MKLN1 MKNK1 MKRN1 MKS1 MLEC MLF2 MLH3 MLLT11 MLPH MMP15 MMP2 MMP24 MMP28 MNAT1 MNDA MOAP1 MOB3B MOBP MOCS1 MOCS2 MORC3 MOSPD1 MPC1 MPDZ MPG MPPED1 MPPED2 MPZ MPZL1 MR1 MRPL12 MRPL13 MRPL16 MRPL19 MRPL3 MRPL39 MRPL4 MRPL42 MRPL48 MRPL58 MRPS11 MRPS16 MRPS2 MRPS27 MRPS28 MRPS33 MRPS34 MRPS7 MRTO4 MS4A1 MSL1 MSN MSR1 MT2A MTERF4 MTFR1 MTHFD1 MUL1 MUS81 MVK MVP MXD3 MYBL2 MYBPH MYCBP MYF5 MYH7B MYH9 MYL12A MYL6 MYNN MYO5A MYO7A MYO9B MYOF N4BP1 NAA50 NACA NAP1L1 NARF NBEA NCAPG NCAPG2 NCAPH NCAPH2 NCBP3 NCDN NCF2 NCK2 NCLN NCS1 NCSTN NDC1 NDFIP1 NDNF NDRG1 NDUFA1 NDUFA10 NDUFA3 NDUFA8 NDUFB11 NDUFB2 NDUFB3 NDUFB6 NDUFS7 NECTIN1 NEDD4 NEIL3 NEK7 NEK9 NENF NET1 NFATC2IP NFKB2 NFKBIA NFU1 NFX1 NGDN NGFR NHERF2 NHP2 NIN NIPA2 NIPAL3 NIPBL NIPSNAP1 NIPSNAP3B NIT1 NIT2 NKTR NKX2-2 NLRP3 NMB NMT1 NNT NOCT NOL6 NOLC1 NONO NOP10 NOP16 NOP56 NOSIP NOTCH2 NOTCH4 NPDC1 NPEPL1 NPL NPLOC4 NPTX2 NQO2 NR2F6 NR6A1 NRAS NREP NRL NRSN2 NSD2 NSDHL NSG1 NSG2 NSL1 NSMF NSUN5 NT5DC2 NT5E NTAN1 NUAK1 NUBPL NUCKS1 NUDCD3 NUDT1 NUDT3 NUDT9 NUMB NUP205 NUP37 NUP43 NUP62 NUP85 NUP88 NUP93 NVL NXPH3 NXT2 OARD1 OASL OAZ1 OCEL1 ODF2 OGFOD1 OGN OLFML1 OLIG2 OMD OPLAH ORC3 ORMDL2 OSGEPL1 OXA1L OXSR1 P4HA2 PABPC4 PACC1 PAFAH1B3 PAFAH2 PAICS PAIP1 PAK4 PAN2 PAPOLG PARP1 PARP11 PARP2 PARP4 PATZ1 PBK PCBD1 PCCB PCDH12 PCDH17 PCDHB11 PCDHGA3 PCK1 PCLAF PCLO PCM1 PCMT1 PCNA PCSK1 PCYOX1 PCYOX1L PDE1A PDE5A PDGFA PDGFRA PDHA1 PDHB PDHX PDIA4 PDIA6 PDK2 PDLIM2 PDLIM7 PDS5A PDZD7 PDZRN3 PEA15 PEG10 PEMT PEX16 PEX5L PFAS PFKFB1 PFKFB4 PFKL PFKP PFN2 PGAM1 PGAP4 PGGHG PGK1 PGLS PGM1 PGRMC1 PHB1 PHB2 PHC1 PHF20L1 PHF24 PHF7 PHGDH PHKG2 PHLDA3 PHLPP2 PHYH PI4K2A PIAS1 PIAS4 PIBF1 PIGA PIGB PIGR PIGV PIK3C2B PIK3R5 PIN1 PIP4K2B PIP4K2C PISD PITPNB PKIG PKN2 PLA2G15 PLA2G4A PLA2G6 PLEC PLEKHA4 PLEKHA6 PLEKHF1 PLEKHG3 PLEKHG6 PLEKHM1 PLK1 PLLP PLOD1 PLOD3 PLPBP PLPPR4 PLS1 PLXNB3 PMM2 PNMA1 PNMA2 PNMT PNO1 PNP PNPLA6 POFUT2 POGLUT1 POGLUT2 POLA2 POLB POLD2 POLD4 POLDIP2 POLE POLE2 POLQ POLR1D POLR2I POLR2K POLR2L POM121 POP4 POPDC3 POU3F1 POU3F2 POU6F1 PPA2 PPAT PPFIA3 PPIA PPIC PPIE PPIF PPIG PPIH PPL PPME1 PPP1CA PPP1R11 PPP1R15A PPP1R26 PPP1R3C PPP2R1A PPP2R2A PPP2R3B PPP2R3C PPP2R5A PPP2R5E PPRC1 PPWD1 PRAF2 PRAMEF10 PRC1 PRDM1 PRDM10 PRDM4 PRDM5 PRDX1 PRDX4 PREP PRKACA PRKAR1B PRKAR2A PRKCG PRMT1 PRMT5 PROCR PRODH2 PROS1 PROX1 PROZ PRPF4 PRR13 PRR3 PRR36 PRR5 PRR7 PRSS16 PRSS23 PRSS8 PRUNE1 PRUNE2 PSIP1 PSKH1 PSMA4 PSMA6 PSMA7 PSMB3 PSMB5 PSMB6 PSMB8 PSMC1 PSMC6 PSMD11 PSMD12 PSMD4 PSMD5 PSMD8 PSMD9 PSME1 PSMG1 PSRC1 PTAFR PTBP1 PTCD2 PTCD3 PTGES2 PTGES3 PTOV1 PTPN1 PTPN12 PTPN14 PTPN22 PTPN4 PTPRD PTPRK PTTG1 PUF60 PUM2 PUS7 PVR PWP1 PXMP2 PXN PYCR1 PYCR3 PYGB PYGL QRICH1 R3HCC1L RAB11FIP2 RAB17 RAB1A RAB36 RAB5A RAB5IF RAB8B RABAC1 RABEP1 RACGAP1 RAD21 RAD51B RADX RAE1 RAI2 RALA RALGAPA1 RALGPS2 RAN RAP1GDS1 RAP2A RAPGEF4 RARG RARRES2 RASAL2 RASL11B RBM14 RBM22 RBM28 RBM34 RBM41 RBM47 RBM8A RBMX RBPJ RBPMS RC3H2 RCAN2 RCN1 RDH14 REC8 REEP2 REEP5 RER1 RERGL RETREG2 RETREG3 RFC1 RFC2 RFC3 RFC4 RFNG RFPL2 RFTN1 RGCC RGS13 RGS16 RGS19 RGS3 RHEB RHOA RHOC RHOT1 RHOT2 RIC3 RIF1 RIMS2 RIPOR1 RMC1 RMDN1 RMDN3 RNASEH2A RNASEL RNASET2 RNF111 RNF122 RNF167 RNF187 RNF19B RNF43 RNH1 RNMT RNPS1 ROCK1 RPA1 RPA2 RPA3 RPA4 RPF1 RPIA RPL11 RPL13A RPL23A RPL29 RPL31 RPL32 RPL36 RPL36AL RPL37 RPN1 RPP14 RPP30 RPS12 RPS14 RPS15A RPS16 RPS19 RPS23 RPS24 RPS27 RPS27A RPS27L RPS4Y1 RPS7 RPSA RRAGA RRAGD RRM1 RRM2 RRP15 RRP1B RRP7A RSBN1 RSF1 RSPH14 RTCB RTN2 RTRAF RUNX1 RXYLT1 RYBP S100A11 S100A13 S100A6 SACK1E SACM1L SACS SAMM50 SAR1A SARAF SBNO1 SCAF8 SCAMP3 SCAMP5 SCARB1 SCGB1D2 SCN3A SCNN1A SCP2 SDC1 SDC3 SDF2L1 SDHB SDHC SEC14L2 SEC23IP SEC24A SEC61A1 SECISBP2L SEMA3F SEMA4D SERBP1 SERINC3 SERINC5 SERPINB6 SERPING1 SERPINH1 SETDB1 SF3A3 SF3B4 SFSWAP SFXN1 SGCG SGF29 SGK2 SH3BGRL3 SH3BP2 SH3BP4 SH3GL2 SH3GLB1 SHANK2 SHB SHCBP1 SHLD2 SHOX2 SIGIRR SIGLEC9 SIPA1L1 SIRPA SIRT4 SIRT6 SKIC2 SKIC8 SKP1 SKP2 SLBP SLC16A10 SLC20A1 SLC24A3 SLC25A10 SLC25A15 SLC25A17 SLC25A46 SLC25A6 SLC27A2 SLC27A6 SLC29A1 SLC2A5 SLC2A6 SLC2A9 SLC30A9 SLC35A1 SLC35A2 SLC35B1 SLC35E2B SLC35F2 SLC38A1 SLC38A6 SLC38A7 SLC52A1 SLC52A2 SLC6A14 SLC6A16 SLC6A8 SLC75A1 SLC7A1 SLC7A10 SLC7A4 SLC7A5 SLC9A1 SLC9A2 SLC9A5 SLC9A6 SLC9A7 SLC9D1 SLCO1A2 SLITRK2 SMAD2 SMAGP SMARCA4 SMARCB1 SMARCC1 SMARCE1 SMC1A SMC2 SMC3 SMC4 SMCHD1 SMG6 SMNDC1 SMTN SMU1 SMURF2 SNAP29 SNAPC1 SNAPC2 SNAPC3 SNCB SNF8 SNRNP25 SNRPC SNRPD1 SNRPE SNRPN SNW1 SNX13 SNX24 SNX6 SNX7 SOD1 SOD2 SOD3 SORD SOX18 SOX4 SP110 SP2 SP3 SPC25 SPCS1 SPCS3 SPDL1 SPEG SPEN SPINT1 SPINT2 SPON2 SPOP SPR SPRED2 SPTLC2 SRBD1 SRCAP SRM SRP9 SRPK3 SRPX SRRD SRSF3 SS18L2 SSB SSH3 SSNA1 SSR1 ST18 ST3GAL1 ST7 STAG1 STAG2 STAMBP STAT1 STAU2 STEEP1 STIMATE STK16 STK25 STMN1 STMN4 STRADA STRN4 STS STUB1 STX4 STXBP5L SUB1 SULF1 SULT1A2 SUPT6H SUPT7L SUPV3L1 SURF1 SUSD4 SUSD5 SUV39H1 SUZ12 SVIL SWAP70 SYNC SYNE3 SYNGR1 SYNPO SYPL1 SZT2 TAB2 TACC3 TAF10 TAF12 TAF7 TAOK3 TAPBP TARS1 TASP1 TATDN2 TBC1D19 TBC1D2 TBC1D4 TBC1D5 TBCB TBCC TBKBP1 TBL2 TBL3 TBP TBX5 TBX6 TBXA2R TBXAS1 TCEA2 TCERG1 TCF3 TCF4 TCL1A TCN2 TDP1 TEAD3 TEF TEFM TEKT2 TENM3 TENT4A TEP1 TERF2IP TES TESK1 TESK2 TEX10 TEX2 TFAP2C TFB2M TFDP1 TFIP11 TFPI TGFBI TGIF1 THAP3 THBS1 THBS2 THEM6 THEMIS2 THNSL2 THOC7 THOP1 TIE1 TIMELESS TIMM10 TIMM13 TIMM8A TIMM9 TIMP1 TIMP2 TIPIN TK1 TKT TLE1 TLK1 TLN1 TLN2 TM4SF1 TM9SF2 TM9SF3 TMCC1 TMCO1 TMCO6 TMED10 TMED3 TMED5 TMEM109 TMEM11 TMEM131 TMEM147 TMEM158 TMEM164 TMEM165 TMEM176A TMEM230 TMEM242 TMEM267 TMEM33 TMEM35A TMEM39B TMEM50A TMEM97 TMOD1 TMSB10 TMT1A TMX1 TNFRSF11A TNFRSF12A TNFRSF9 TNFSF15 TNIP1 TNXB TOB2 TOM1 TOMM20 TOMM34 TOMM70 TOP2A TP53 TP53BP1 TP53BP2 TP73 TPD52L2 TPI1 TPM1 TPO TPRKB TPX2 TRAF3IP2 TRAK2 TRAM1 TRAP1 TRAPPC3 TRAPPC6A TRIAP1 TRIB2 TRIB3 TRIM13 TRIM2 TRIM5 TRIM52 TRIM62 TRIP13 TRIP6 TRMT11 TRMT13 TRMT1L TRMT61B TRMU TRNAU1AP TRO TRPC6 TRPM2 TSC2 TSEN2 TSHZ2 TSN TSPAN15 TSPAN3 TSPAN4 TSPAN5 TSPAN6 TSPYL1 TSSC4 TTK TUBA1A TUBA1B TUBA4A TUBA4B TUBB TUBB4A TUBB4B TUFM TUSC2 TVP23B TWF1 TWF2 TWSG1 TXLNA TXNDC9 TXNRD1 TXNRD2 TXNRD3 TYMP TYMS UAP1 UBA1 UBE2A UBE2C UBE2G1 UBE2I UBE2O UBE2S UBE2Z UBE3C UBFD1 UBN1 UBOX5 UBR2 UBXN6 UCHL3 UCHL5 UGCG UGDH UGGT2 UGP2 UNC119 UNC5B UNG UQCR10 UROS USF2 USP10 USP22 USP27X USP32 USP7 UXT VAMP1 VAPA VAT1 VCP VCPIP1 VCPKMT VDAC1 VEGFA VEZF1 VPS13C VPS26A VPS28 VPS33A VPS37C VPS72 VRK1 VWF WASHC4 WASHC5 WBP1L WDR1 WDR12 WDR19 WDR26 WDR3 WDR43 WDR45 WDR47 WDR70 WDR76 WDR77 WDR82 WDTC1 WWOX WWTR1 XAB2 XBP1 XPO1 XPO4 XPO6 XRCC1 YBX3 YIF1A YIPF3 YME1L1 YTHDF2 YTHDF3 YWHAE YY1AP1 ZBED1 ZBED8 ZBP1 ZBTB14 ZBTB3 ZBTB43 ZC3H11A ZC3H12A ZCWPW1 ZDHHC6 ZFP36 ZFP37 ZFYVE26 ZKSCAN7 ZMAT5 ZMYM2 ZMYND10 ZNF10 ZNF117 ZNF135 ZNF154 ZNF189 ZNF207 ZNF219 ZNF22 ZNF224 ZNF225 ZNF227 ZNF234 ZNF235 ZNF263 ZNF274 ZNF276 ZNF34 ZNF343 ZNF354A ZNF384 ZNF385D ZNF391 ZNF395 ZNF432 ZNF451 ZNF506 ZNF552 ZNF609 ZNF638 ZNF711 ZNF74 ZNF764 ZNF783 ZNHIT3 ZW10 ZWINT ZYX ZZZ3
